Paper: PMC11832705
Gene lists read by software from the paper's tables and supplementary files (Rummagene). Names were converted to human gene symbols, whatever the organism studied; row order is not kept.

Column: 11356_2024_34030_MOESM1_ESM.docx-1-Sample-ID
Genes (16): RPS15, PSMD1, RPS18, RPS5, RPS19, RPS13, RPS28, RPS24, RPS23, RPS17, RPS20, RPS26, RPS25, RPS27, RPS21, RPS16
